Paper: PMC4402460
Gene lists read by software from the paper's tables and supplementary files (Rummagene). Names were converted to human gene symbols, whatever the organism studied; row order is not kept.

Column: bjc201593x7.docx-0-ALL_PATIENTS
Caption: Click here for additional data file
Genes (89): REG1A, FLT1, COCH, EPYC, C11orf96, IL1A, PDZD2, ADAMTS4, SERPINE1, CXCL10, OGN, CMTM2, INHBA, FOXQ1, MAOA, CCN1, SLC6A14, HBB, ROBO4, DSC3, CXCL13, IL6, CCL11, CXCL9, IBSP, COL4A1, IFI44L, DEFA5, TCN1, CCDC3, THBS1, ADGRF5, SPINK4, ANO1, KRT6B, BMP8A, LGI2, CREB5, IL11, ADH1B, MAP1B, SOX8, CXCL5, FRZB, REG1B, CA2, ITGA1, TDO2, MMP1, ENPEP, HEPACAM2, CXCL8, HECW2, S100A12, PDGFA, ACKR3, DKK2, MMP10, FCGBP, CA12, ANGPT2, CCN2, ELAPOR2, PTGS2, COL9A1, TESC, LGALS2, GDF15, MMP3, ITLN1, CYP1B1, PLA2G2A, COL10A1, ADH1C, CXCL11, FZD10, ESM1, NR4A3, SELL, CLCA1, PCP4, TSPOAP1, REG3A, RPS4Y1, CLC, APOA2, JCHAIN, STC1, KRT23
